Gene lists read by software from the paper's tables and supplementary files (Rummagene). Names were converted to human gene symbols, whatever the organism studied; row order is not kept.

Genes (849): A2M, AANAT, ACE, ADA, ADAM10, ADAM12, ADAM15, ADAM17, ADAM2, ADAM23, ADAM28, ADAM9, ADCYAP1, ADIPOQ, ADM, ADM2, AFDN, AGRN, AGRP, AGT, AHSG, ALB, ALCAM, ALKAL1, ALKAL2, ALOX5AP, AMELX, AMELY, AMH, ANGPT1, ANGPT2, ANGPT4, ANGPTL1, ANGPTL2, ANGPTL3, ANGPTL4, ANOS1, ANXA1, APELA, APLN, APOA1, APOA4, APOB, APOC1, APOC2, APOC3, APOD, APOE, APP, AREG, ARF1, ARTN, ASIP, AVP, AZGP1, B2M, BCAN, BDNF, BGN, BMP1, BMP10, BMP15, BMP2, BMP3, BMP4, BMP5, BMP6, BMP7, BMP8A, BMP8B, BSG, BST1, BST2, BTC, BTLA, C1QA, C1QB, C1QTNF1, C1QTNF5, C3, C4A, C4B, C4BPA, C5, C6orf15, CADM1, CADM3, CALCA, CALCB, CALM1, CALM2, CALM3, CALR, CAMP, CCK, CCL1, CCL11, CCL13, CCL14, CCL15, CCL16, CCL17, CCL18, CCL19, CCL2, CCL20, CCL21, CCL22, CCL23, CCL24, CCL25, CCL26, CCL27, CCL28, CCL3, CCL3L1, CCL3L3, CCL4, CCL4L2, CCL5, CCL7, CCL8, CCN1, CCN2, CCN3, CD14, CD200, CD22, CD226, CD24, CD274, CD34, CD40LG, CD47, CD48, CD55, CD58, CD59, CD5L, CD6, CD70, CD80, CD86, CD96, CD99, CDH1, CDH15, CDH2, CDH5, CEACAM1, CEL, CELA3B, CFAP276, CFC1, CFH, CGA, CGB3, CGN, CHAD, CHGB, CLCF1, CLDN11, CLEC11A, CLEC2B, CLEC2D, CLEC3A, CMTM8, CNTF, CNTN1, CNTN2, CNTN4, COL11A1, COL14A1, COL18A1, COL1A1, COL1A2, COL2A1, COL3A1, COL4A1, COL4A2, COL4A3, COL4A4, COL4A5, COL4A6, COL5A1, COL5A2, COL5A3, COL6A1, COL6A2, COL6A3, COL6A6, COL7A1, COL8A1, COL9A1, COL9A2, COL9A3, COLQ, COMP, CORT, CP, CPAMD8, CRH, CRIPTO, CRIPTO3, CRLF1, CRP, CSF1, CSF2, CSF3, CSH1, CSH2, CSHL1, CTF1, CTHRC1, CTSG, CUBN, CX3CL1, CXCL1, CXCL10, CXCL11, CXCL12, CXCL13, CXCL14, CXCL16, CXCL17, CXCL2, CXCL3, CXCL5, CXCL6, CXCL8, CXCL9, DCN, DEFB1, DEFB103A, DEFB103B, DEFB4A, DEFB4B, DHH, DKK1, DKK2, DKK4, DLK1, DLK2, DLL1, DLL3, DLL4, DMP1, DSC1, DSC2, DSC3, DSCAM, DSG2, DSPP, DUSP18, EBI3, ECM1, EDA, EDIL3, EDN1, EDN2, EDN3, EFEMP1, EFEMP2, EFNA1, EFNA2, EFNA3, EFNA4, EFNA5, EFNB1, EFNB2, EFNB3, EGF, EGFL8, ENHO, EPGN, EPO, EREG, ESAM, ESM1, F10, F11, F11R, F12, F13A1, F2, F7, F8, F9, FAM3C, FARP2, FASLG, FAT4, FBLN1, FBLN2, FBN1, FCN2, FGA, FGB, FGF1, FGF10, FGF11, FGF12, FGF13, FGF14, FGF16, FGF17, FGF18, FGF19, FGF2, FGF20, FGF21, FGF22, FGF23, FGF3, FGF4, FGF5, FGF6, FGF7, FGF8, FGF9, FGG, FGL1, FIRRM, FLT3LG, FN1, FSHB, FST, GAD1, GAL, GALP, GAS6, GAST, GC, GCG, GDF1, GDF10, GDF11, GDF15, GDF2, GDF3, GDF5, GDF6, GDF7, GDF9, GDNF, GH1, GH2, GHRH, GHRL, GIP, GNAI2, GNAS, GNB3, GNRH1, GNRH2, GPC3, GPHA2, GPI, GREM1, GRN, GRP, GSTP1, GUCA2A, GUCA2B, GZMA, GZMB, HAS2, HBEGF, HCRT, HDC, HEBP1, HGF, HHIPL2, HLA-A, HLA-B, HLA-C, HLA-E, HLA-F, HLA-G, HMGB1, HP, HPX, HRAS, HRG, HSP90AA1, HSP90B1, HSPA1A, HSPG2, IAPP, IBSP, ICAM1, ICAM2, ICAM3, ICAM4, ICAM5, ICOSLG, IFNA1, IFNA10, IFNA13, IFNA14, IFNA16, IFNA17, IFNA2, IFNA21, IFNA4, IFNA5, IFNA6, IFNA7, IFNA8, IFNB1, IFNE, IFNG, IFNK, IFNL1, IFNL2, IFNL3, IFNW1, IGF1, IGF2, IGFBP4, IGFL1, IGFL2, IGFL3, IHH, IL10, IL11, IL12A, IL12B, IL13, IL15, IL16, IL17A, IL17B, IL17C, IL17F, IL18, IL19, IL1A, IL1B, IL1RN, IL2, IL20, IL21, IL22, IL23A, IL24, IL25, IL26, IL27, IL3, IL31, IL33, IL34, IL36A, IL36B, IL36G, IL37, IL38, IL4, IL5, IL6, IL7, IL9, INHA, INHBA, INHBB, INHBC, INHBE, INS, INSL3, INSL5, INSL6, ITGA4, ITGA9, ITGB2, ITGB3BP, ITIH2, JAG1, JAG2, JAM2, JAM3, KISS1, KITLG, KL, KLK3, KNG1, KRTAP4-12, L1CAM, LACRT, LAMA1, LAMA2, LAMA3, LAMA4, LAMA5, LAMB1, LAMB2, LAMB3, LAMC1, LAMC2, LAMC3, LCN1, LCN2, LEFTY1, LEFTY2, LEP, LGALS1, LGALS3BP, LGALS9, LHB, LIF, LIN7C, LIPC, LIPH, LPA, LPL, LRP1B, LRPAP1, LRRC4, LRRC4B, LRRC4C, LTA, LTB, LTBP1, LTBP3, LTF, LY6G5C, LY86, LYPD3, LYZ, MADCAM1, MAG, MATN1, MBL2, MDK, MELTF, MEPE, MFAP2, MFAP5, MFGE8, MFNG, MIA, MICA, MICB, MIF, MLN, MMP1, MMP12, MMP13, MMP2, MMP7, MMP9, MPZ, MST1, MSTN, MUC2, MUC7, MYOC, NAMPT, NCAM1, NCAN, NCR3LG1, NDP, NECTIN1, NECTIN2, NECTIN3, NEGR1, NFASC, NGF, NID1, NID2, NLGN1, NLGN2, NLGN3, NMB, NMS, NMU, NODAL, NOTCH1, NOTCH2, NOTCH3, NPB, NPFF, NPNT, NPPA, NPPB, NPPC, NPS, NPTX1, NPTX2, NPVF, NPW, NPY, NRG1, NRG2, NRG3, NRG4, NRTN, NRXN1, NRXN2, NRXN3, NTF3, NTF4, NTN1, NTN3, NTN4, NTNG1, NTNG2, NTS, NUCB2, NXPH1, NXPH2, NXPH3, OBP2A, OLAH, OLFM2, OMG, ORM1, OSM, OSTN, OXT, P4HB, PAPLN, PCSK9, PDAP1, PDCD1LG2, PDGFA, PDGFB, PDGFC, PDGFD, PDX1, PDYN, PECAM1, PENK, PF4, PF4V1, PGF, PI3, PIGF, PIP, PKM, PLA2G10, PLAT, PLAU, PLG, PLGLB1, PLGLB2, PLTP, PMCH, PNOC, PODXL, PODXL2, POMC, PON2, PPBP, PPY, PRL, PRLH, PRND, PROC, PROK1, PROK2, PROS1, PRSS2, PRSS23, PSAP, PSEN1, PSPN, PTDSS1, PTGS2, PTH, PTH2, PTHLH, PTMA, PTN, PTPRC, PTPRM, PVR, PYY, QDPR, QRFP, RAET1E, RARRES2, RBP3, RBP4, RELN, REN, RGMA, RGMB, RIMS1, RIMS2, RLN1, RLN2, RLN3, RNASE2, RPH3A, RPS19, RSPO1, RSPO2, RSPO3, RSPO4, RTN4, S100A4, S100A8, S100A9, SAA1, SCGB1A1, SCGB3A1, SCGB3A2, SCT, SECTM1, SELE, SELL, SELPLG, SEMA3A, SEMA3B, SEMA3C, SEMA3D, SEMA3E, SEMA3F, SEMA3G, SEMA4A, SEMA4B, SEMA4C, SEMA4D, SEMA4F, SEMA4G, SEMA5A, SEMA6A, SEMA6B, SEMA6D, SEMA7A, SERPINA1, SERPINA7, SERPINC1, SERPINE1, SERPINE2, SERPING1, SFRP1, SFRP2, SFTPA1, SFTPA2, SFTPD, SHANK1, SHBG, SHH, SIGLEC1, SLIT1, SLIT2, SLIT3, SLPI, SLURP1, SORBS1, SOST, SOSTDC1, SPINK1, SPINT1, SPN, SPON2, SPP1, SST, ST6GAL1, SYTL3, TAC1, TAC3, TAC4, TCN2, TCTN1, TF, TFPI, TG, TGFA, TGFB1, TGFB2, TGFB3, TGM2, THBS1, THBS2, THBS3, THBS4, THPO, TIGIT, TIMP1, TIMP2, TIMP3, TNC, TNF, TNFRSF4, TNFSF10, TNFSF11, TNFSF12, TNFSF13, TNFSF13B, TNFSF14, TNFSF15, TNFSF18, TNFSF4, TNFSF8, TNFSF9, TNN, TNR, TNXB, TPH1, TRH, TSHB, TSLP, TTR, UBA52, UCN, UCN2, UCN3, ULBP1, ULBP2, UTS2, UTS2B, VASP, VCAM1, VCAN, VEGFA, VEGFB, VEGFC, VEGFD, VIM, VIP, VTN, VWF, WNT1, WNT10A, WNT10B, WNT11, WNT16, WNT2, WNT2B, WNT3, WNT3A, WNT4, WNT5A, WNT5B, WNT6, WNT7A, WNT7B, WNT8A, WNT8B, WNT9A, WNT9B, XCL1, XCL2, YARS1, ZG16B, ZP3
Column: supplementary_file_s1_elac019.xlsx-C_LRI_database-Supplementary_File_S1
Caption: A closer examination of the LR pairs shows few predictions are shared between tools (**Supplementary Figures 1**)  Click here for additional data file

Genes (789): ABCA1, ACKR1, ACKR2, ACKR3, ACKR4, ACKR5, ACVR1, ACVR1B, ACVR1C, ACVR2A, ACVR2B, ACVRL1, ADAM17, ADCY1, ADCY7, ADCY8, ADCY9, ADCYAP1R1, ADGRB2, ADGRE5, ADGRG1, ADGRL1, ADGRL2, ADGRL4, ADIPOR1, ADIPOR2, ADORA1, ADORA2A, ADORA2B, ADRA1A, ADRA1B, ADRA2A, ADRA2B, ADRB2, ADRB3, AGER, AGR2, AGTR1, AGTR2, ALCAM, ALK, ALOX5, AMFR, AMHR2, ANTXR1, APCDD1, APLNR, APLP2, AQP1, AQP6, AR, ART1, ASGR1, ASGR2, ASIC3, ATP1A3, ATP6AP2, ATRN, AVPR1A, AVPR1B, AVPR2, AXL, BAMBI, BCAM, BDKRB1, BDKRB2, BEX3, BMPR1A, BMPR1B, BMPR2, BOC, BRS3, C3AR1, C5AR1, C5AR2, CACHD1, CACNA1C, CADM1, CADM3, CALCR, CALCRL, CANX, CATSPER1, CAV1, CCKAR, CCKBR, CCR1, CCR10, CCR2, CCR3, CCR4, CCR5, CCR6, CCR7, CCR8, CCR9, CCRL2, CD109, CD151, CD163, CD177, CD180, CD19, CD1A, CD1B, CD2, CD200R1, CD200R1L, CD22, CD226, CD247, CD27, CD274, CD28, CD34, CD36, CD38, CD3D, CD3G, CD4, CD40, CD44, CD46, CD47, CD48, CD5, CD53, CD6, CD63, CD7, CD72, CD74, CD79A, CD80, CD81, CD82, CD9, CD93, CD96, CDH10, CDH15, CDH19, CDH2, CDH5, CDH6, CDH7, CDON, CEACAM5, CELSR1, CELSR2, CFTR, CHRM1, CHRM3, CHRNA4, CHRNA7, CLDN11, CLDN2, CLDN4, CLEC10A, CLEC2B, CLEC4M, CMKLR1, CMKLR2, CNGA2, CNR1, CNTFR, CNTN1, CNTNAP1, CNTNAP2, COL13A1, COL17A1, CR1, CR2, CRHR1, CRHR2, CRLF1, CRLF2, CSF1R, CSF2RA, CSF2RB, CSF3R, CSPG4, CTLA4, CX3CR1, CXCR1, CXCR2, CXCR3, CXCR4, CXCR5, CXCR6, DAG1, DCBLD2, DCC, DCHS1, DDR1, DDR2, DPP4, DRD2, DRD4, DSC3, DSG1, DSG2, DYSF, EDA2R, EDAR, EDNRA, EDNRB, EGFR, ENG, EPHA1, EPHA10, EPHA2, EPHA3, EPHA4, EPHA5, EPHA6, EPHA7, EPHA8, EPHB1, EPHB2, EPHB3, EPHB4, EPHB6, EPOR, ERAP1, ERBB2, ERBB3, ERBB4, ERG28, ESAM, ESR1, ESR2, F11R, F2R, F2RL1, F2RL2, F2RL3, F3, FAP, FAS, FCER1A, FCGR1A, FGFR1, FGFR2, FGFR3, FGFR4, FGFRL1, FLT1, FLT3, FLT4, FPR1, FPR2, FPR3, FSHR, FXYD6, FZD1, FZD10, FZD2, FZD3, FZD4, FZD5, FZD6, FZD7, FZD8, FZD9, GABBR1, GABBR2, GALR1, GALR2, GALR3, GAS1, GCGR, GFRA1, GFRA2, GFRA3, GFRA4, GFRAL, GHR, GHRHR, GHSR, GIPR, GJB2, GLG1, GLP1R, GLP2R, GLRA2, GNRHR, GP1BA, GP1BB, GP5, GP6, GP9, GPC1, GPC2, GPC4, GPC5, GPIHBP1, GPR135, GPR151, GPR162, GPR19, GPR20, GPR35, GPR37, GPR37L1, GPR39, GPR75, GPR84, GRIN2A, GRIN2B, GRIN2C, GRIN2D, GRM1, GRM3, GRM4, GRM5, GRM7, GRPR, GUCY2C, GUCY2D, GYPE, HAVCR2, HCRTR1, HCRTR2, HFE, HHIP, HJV, HLA-DQA1, HLA-DQA2, HLA-DQB1, HLA-F, HMMR, HRH1, HRH2, HRH3, HRH4, HTR1A, HTR1B, HTR1D, HTR1E, HTR1F, HTR2A, HTR2B, HTR2C, HTR4, HTR5A, HTR6, HTR7, ICAM1, ICAM2, ICOS, IFITM1, IFNAR1, IFNAR2, IFNGR1, IFNGR2, IFNLR1, IGF1R, IGF2R, IGFLR1, IL10RA, IL10RB, IL11RA, IL12RB1, IL12RB2, IL13RA1, IL13RA2, IL15RA, IL17RA, IL17RB, IL17RC, IL17RE, IL18BP, IL18R1, IL18RAP, IL1R1, IL1R2, IL1RAP, IL1RAPL1, IL20RA, IL20RB, IL21R, IL22RA1, IL22RA2, IL23R, IL27RA, IL2RA, IL2RB, IL2RG, IL31RA, IL33R, IL36R, IL36RN, IL3RA, IL4R, IL5RA, IL6R, IL6ST, IL7R, IL9R, INSR, ITGA1, ITGA10, ITGA11, ITGA2, ITGA2B, ITGA3, ITGA4, ITGA5, ITGA6, ITGA7, ITGA8, ITGA9, ITGAD, ITGAE, ITGAL, ITGAM, ITGAV, ITGAX, ITGB1, ITGB2, ITGB3, ITGB4, ITGB5, ITGB6, ITGB7, ITGB8, JAG1, JAG2, JAM2, JAM3, JMJD6, KCNA3, KCND1, KCND2, KCNJ10, KCNJ15, KCNJ4, KCNN4, KCNQ1, KCNQ3, KCNQ5, KDR, KEL, KIDINS220, KIR2DL1, KIR2DL3, KIR2DL4, KIR2DS4, KIR3DL1, KIR3DL2, KISS1R, KIT, KL, KLB, KLRB1, KLRC1, KLRC2, KLRD1, KLRF1, KLRG1, KLRK1, KREMEN1, KREMEN2, L1CAM, LAMP1, LDLR, LEPR, LGR4, LGR5, LGR6, LHCGR, LIFR, LILRA3, LILRA4, LILRB1, LILRB2, LINC02210-CRHR1, LINGO1, LMBR1L, LPAR1, LPAR2, LPAR3, LPAR4, LRP1, LRP11, LRP2, LRP4, LRP5, LRP6, LRP8, LRRC4, LRRC4C, LSR, LTBR, LY96, LYVE1, MAG, MAGED1, MARCO, MAS1, MC1R, MC2R, MC3R, MC4R, MC5R, MCAM, MCHR1, MCHR2, MERTK, MET, MFRP, MGRN1, MIP, MLNR, MMP24, MOG, MPL, MPZ, MRC1, MRC2, MRGPRX1, MRGPRX2, MST1R, MTNR1A, MTNR1B, MUSK, MYLK, MYLK2, NCAM1, NCR3, NCSTN, NECTIN1, NECTIN2, NECTIN3, NECTIN4, NEGR1, NEO1, NGFR, NLGN1, NLGN2, NLGN3, NMBR, NMUR1, NMUR2, NOTCH1, NOTCH2, NOTCH3, NOTCH4, NPBWR1, NPBWR2, NPFFR1, NPFFR2, NPR1, NPR2, NPR3, NPSR1, NPTN, NPTXR, NPY1R, NPY2R, NPY4R, NPY5R, NR3C1, NRCAM, NRP1, NRP2, NRSN1, NRXN1, NRXN2, NRXN3, NT5E, NTNG1, NTNG2, NTRK1, NTRK2, NTRK3, NTSR1, NTSR2, OCLN, OGFR, OLR1, OPRD1, OPRK1, OPRL1, OPRM1, OR1E1, OR1G1, ORAI2, OSMR, OXTR, P2RX7, P2RY12, P2RY14, PDCD1, PDCD2, PDE1A, PDE1B, PDE1C, PDGFRA, PDGFRB, PECAM1, PGAP6, PGR, PGRMC1, PHEX, PILRA, PLA2R1, PLAUR, PLD2, PLGRKT, PLPP6, PLSCR1, PLSCR4, PLXNA1, PLXNA2, PLXNA3, PLXNA4, PLXNB1, PLXNB2, PLXNB3, PLXNC1, PLXND1, PRLHR, PRLR, PROCR, PROKR1, PROKR2, PTCH1, PTCH2, PTGDR, PTGDR2, PTGIR, PTH1R, PTH2R, PTPRA, PTPRB, PTPRC, PTPRD, PTPRF, PTPRG, PTPRK, PTPRM, PTPRS, PTPRU, PTPRZ1, PVR, QRFPR, RAMP1, RAMP2, RAMP3, RET, RHAG, RHBDL2, ROBO1, ROBO2, ROBO3, ROBO4, ROR1, ROR2, RPSA, RTN4R, RTN4RL1, RXFP1, RXFP2, RXFP3, RXFP4, RYK, S1PR1, S1PR3, S1PR4, S1PR5, SCARB1, SCARF1, SCN10A, SCN4A, SCN5A, SCN8A, SCTR, SDC1, SDC2, SDC3, SDC4, SELE, SELL, SELP, SFRP1, SIGLEC1, SIRPA, SIRPB1, SIRPG, SLC16A2, SLC16A4, SLC17A7, SLC18A2, SLC18A3, SLC2A2, SLC37A1, SLC40A1, SLC44A5, SLC45A3, SLC5A11, SLC9C2, SMO, SORCS2, SORCS3, SORL1, SORT1, SPN, SSTR1, SSTR2, SSTR3, SSTR4, SSTR5, ST14, STRA6, SV2A, SV2B, SV2C, TACR1, TACR2, TACR3, TBXA2R, TEK, TFR2, TFRC, TGFBR1, TGFBR2, TGFBR3, THBD, TIE1, TIGIT, TLR1, TLR2, TLR4, TLR5, TLR6, TLR7, TLR9, TMEM222, TMEM67, TMPRSS6, TNFRSF10A, TNFRSF10B, TNFRSF10C, TNFRSF10D, TNFRSF11A, TNFRSF11B, TNFRSF12A, TNFRSF13B, TNFRSF13C, TNFRSF14, TNFRSF17, TNFRSF18, TNFRSF19, TNFRSF1A, TNFRSF1B, TNFRSF21, TNFRSF25, TNFRSF4, TNFRSF6B, TNFRSF8, TNFRSF9, TNFSF4, TRAF2, TRAF3, TREM2, TRHR, TRPC3, TRPC5, TRPV1, TSHR, TSPAN1, TYRO3, TYROBP, UNC5A, UNC5B, UNC5C, UNC5D, UTS2R, VANGL1, VCAM1, VIPR1, VIPR2, VLDLR, VTCN1, VTN, XCR1, ZNRF3
Column: supplementary_file_s1_elac019.xlsx-C_LRI_database-Unnamed_1
Caption: A closer examination of the LR pairs shows few predictions are shared between tools (**Supplementary Figures 1**)  Click here for additional data file

Paper: PMC9479691
